Paper: PMC9005903
Source: Rummagene, which extracts columns of genes from supplementary tables. Genes are given as human symbols even where the study used another organism, and not in the table's order.

Column: fphys-13-814510.nxml--Transcript
Caption: levels of TIMM23, Parkin, DJ1 and BCL2. However, simple comparisons analysis (Figure 3 and **Table 4**)  Effect of Hyperoxia and BMI1 silencing in gene transcripts levels based on simple comparisons analysisBMI1TIMM23Mitofusin 1Mitofusin 2OPA1DRP1FIS1Pink1ParkinDJ1PTENAKTNLRP3BCL2NRF2
Genes (9): AKT1, BCL2, BMI1, FIS1, NLRP3, OPA1, PARK7, PTEN, TIMM23
